Paper: PMC8892804
Source: Rummagene, which extracts columns of genes from supplementary tables. Genes are given as human symbols even where the study used another organism, and not in the table's order.

Column: 13059_2022_2624_MOESM7_ESM.xlsx-Rescued_Groups-Table_S5_Protein_Groups_Which_Contain_a_Rescued_or_Resolved_Isoform
Caption: the protein groups, to determine if their removal was justified. We observed that only 0.**7**  Additional file 7: Table S5. Protein groups (list of the PB accessions) which contain a rescued or resolved isoform
Genes (303): FLYWCH1, RPS4Y1, MRFAP1L1, PLAA, RBM5, FKBP1A, UBC, LIMS1, GART, TRIT1, LUC7L2, MACROH2A1, GRK6, APMAP, MAP2K3, SSU72, ADA, CCNL1, TIMM23B, GRIPAP1, NCBP2, HNRNPR, CPSF6, PPHLN1, DDX5, ACTL6A, SNRNP70, TUBA1B, ARFGAP3, RNF40, TIA1, ATF2, NONO, CSDE1, SEPTIN8, CIRBP, SLC1A5, ANKRD11, SH2D1A, GSPT1, IGF2BP3, ESD, UBAP2L, EIF4A2, XRCC6, SRSF1, CIAO3, DNAJB6, IFI16, LCK, CNOT8, CCNDBP1, TSEN54, WDR33, TBC1D14, RSL1D1, ZNF512, RAN, DPYSL2, P4HA1, CDCA7L, MAD2L2, OXCT1, CDKN2AIP, FANCA, NUB1, MCM4, LIG1, NET1, PAPOLA, USP48, HSP90B1, STAM, PPP2R5C, MARS1, GUSB, NASP, HMGB1, PYCR1, DNAJA3, NAPRT, ETFA, ACLY, TXNRD1, VCP, NPM1, HSPA14, PITPNB, MOCS1, FDPS, ECHDC1, TOP1MT, RBMX, CDC25B, TAOK3, WDR6, PPT1, TPM4, GIMAP5, CHTOP, EWSR1, MICAL1, POMGNT1, KIF22, YTHDF2, HMGCS1, SAE1, SPAG5, MTA3, NOC4L, CRK, UCKL1, MPP1, GABARAPL1, ZWINT, ACTB, TAPBP, CD1E, CARS1, CNEP1R1, PUF60, CSNK1A1, SLC3A2, UBQLN1, PSPC1, SELENOF, PSAT1, POLD1, CLNS1A, CYTH1, ETS2, MOB4, PALM2AKAP2, HNRNPDL, EIF3M, PDIK1L, ILF3, CDCA8, DHX30, PRIM2, FHIP2A, STMN1, RPS6KA1, FXR1, CCNL2, RAP1GDS1, RNASEH2B, ATP1A1, LRR1, RRM2, UBE2V2, SEPTIN2, RSU1, PPP2R5D, PRKCSH, ASF1A, TCEA1, CENPV, ITCH, HMGN2, KDM2B, KHDRBS1, MCM5, CPNE1, HNRNPA3, SPCS1, NUP98, ZDHHC13, ITGA4, RASSF5, RANBP3, PSME3, ARRB2, HLA-C, DNTT, CDC23, HTRA2, RPN2, WDR1, TFRC, HRAS, PTGES3, MSMO1, BOD1, MTG1, ARL6IP4, FNTB, EIF2B4, MYO7B, ATG4B, FBXO7, SCAMP3, KIF2C, FAHD2B, ARL6IP1, SUPT5H, ARMC8, SMARCB1, CHI3L2, ACSF3, ARGLU1, HDHD5, LEF1, MYH9, SERBP1, PSMA1, SEPTIN9, PPP1CB, ARHGAP30, PSMB8, SMPD4, PPP5C, PES1, TUBB2A, ATP6V1H, NOLC1, PRPF38B, TEX30, USP14, CLTC, BOLA2-SMG1P6, UBR7, HIRIP3, TSEN15, MCM3, BCCIP, EZH2, LIMK2, SRRM1, EPS15L1, RBM14-RBM4, RNF138, SART3, THEMIS, RALY, MAT2A, M6PR, HNRNPAB, THOP1, KIF23, VPS29, PKM, ZBTB11, SEC23B, SP100, HDGF, SLC25A36, MDH1, GIT2, SNX6, NBN, DPP3, SAAL1, IPO5, TMED5, KAT7, ATG4A, ATG5, HP1BP3, CLINT1, TCF12, NARF, KPNA1, PDCD2, NOP56, PCBP2, NEK2, MAGED4, MATR3, NEDD1, MLH1, ANKRD10, WTAP, NUCB2, STAT5A, ATXN10, ADPGK, SF3B1, TRABD, AP2A2, YTHDF3, YWHAE, SRSF5, EIF5A, KPNA3, WASHC5, NFYC, RAD54L, ANXA6, IFNAR2, PRKAR1B, TRAF3IP3, ING1, MORF4L1, TM9SF1, HNRNPA2B1, SKP2, SPPL2B, TFDP1, RPRD1B, ARFGAP2, G3BP2, ZNG1A

Column: 13059_2022_2624_MOESM6_ESM.xlsx-Jurkat_novel_peptide_annotation-Gene
Caption: of a Jurkat tryptic digest. Acquired spectra were searched using the software tool MetaMorpheus [1**6**]  Additional file 6: Table S4. Detailed information for all high confidence novel peptide identifications such as: their annotated spectra, novel peptide classification and isoform track image
Genes (14): PSME3, CC2D1A, NPM1, APEH, RASA1, DAZAP1, PCBP2, RABGAP1L, CRACR2A, NCOA5, ZAP70, RBMS1, FXR1, USP10
